Gene lists read by software from the paper's tables and supplementary files (Rummagene). Names were converted to human gene symbols, whatever the organism studied; row order is not kept.

Genes (658): NFE2L2 RXRA ABHD11 DHFR SLC5A2 ITGB3 MAPK11 UBA1 AOC1 NT5E GABRA5 VHL DUSP3 F2RL3 HSP90AA1 CCKAR APP GALK1 GSTO1 PSMB5 MCHR1 GHSR HCK CA9 HTR4 CHRM5 RARG LPAR3 MTNR1A SMG1 VDR NR1I2 PDE4A CYP1A1 NUDT1 GRIK5 GCGR GPR55 MKNK2 CYSLTR1 MAP3K14 PTBP1 DRD2 IRAK4 RIPK2 ITGB5 BRPF1 NR1H4 CLK2 SLC6A4 PPM1D PLK3 GPX4 SRD5A2 FLT3 GPBAR1 RIPK1 XDH LHCGR CRBN NR1H2 ADORA2A PLA2G7 STS SLC9A1 DNMT1 NEK2 HTR7 AURKA CYP2C9 TLR4 MAPK1 PTK2 GPR52 GRIN2B SRC P2RY14 ALOX5AP P2RX4 CASP1 F2 HTR1A FFAR4 PSMB9 CDH1 NPBWR1 SCN9A ALPL NPY4R PIM3 OPRK1 FGFR2 KHK FNTB SNCA CYP11B2 S1PR3 MAPK7 EPAS1 FDPS SLC5A4 PSMB2 SMO PRKCI SIK2 ABCG2 HDAC10 HDAC6 MRGPRX1 GLI1 MAPK9 RELA EDNRA TGFBR1 SLC29A1 KCNJ1 MAP3K7 HTR5A NPSR1 DRD3 SSTR1 MAOA MMP13 GSTM2 MMP1 P2RX3 MAP2K1 ATIC MGAT3 MCHR2 TRPA1 OPRD1 ELANE ADRA2A AKR1B10 PREP STK33 TK1 HSD17B2 EIF4A1 FKBP5 SSTR2 MAOB GRM1 PDPK1 MIF RAF1 CDK8 PIK3CB MC1R IKBKB CTSD SCD CDK1 BDKRB1 AKT2 REN BRD9 GSK3B HRAS FPR1 HDAC3 ACTG2 NSD3 PPME1 PTPN5 HSD11B1 ALPI MET C3AR1 PSMB8 AVPR1A CDC25B PARG SETD7 BDKRB2 IDH1 SLC34A1 KIT MCL1 ST14 GPR142 PRKCE PDGFRB SLC14A1 DDR1 CX3CR1 SRD5A1 PHKA2 KDM1A PDE10A DGAT1 CARM1 MAP4K2 BCL2L1 PTK6 NR5A2 LTB4R PLD2 ROCK1 AKT1 MAPKAPK2 ADAM17 CDK6 MC5R NAE1 JAK2 AKR1C3 ADAMTS4 CSNK2A1 KDR GRIK1 KCNQ1 AVPR2 GBA1 NTRK1 GRK2 NOX1 ITGAL PIK3C3 L3MBTL3 PTGER2 SLC6A1 IMPDH1 NOS2 MAPK14 RPS6KA3 TLR7 CHUK EHMT2 CYP2D6 RBBP9 TACR2 PTPN1 FPR2 F2R PDE9A HPSE BRAF ENPP2 PDE5A ROCK2 CA2 ALOX5 SSTR3 SMARCA4 XIAP FFAR2 MMP12 P2RY12 PIR ERBB2 EZH2 KIF11 CGAS PIK3CG HMGCR MERTK SLC5A7 SMN1 KCNK9 SLC2A1 CYP19A1 RXRG DAGLB MST1R P4HB S1PR1 KCNQ2 NPY2R BAP1 SCARB1 NR0B2 PTGS2 DOT1L HHAT HSP90AB1 CAPN1 GPR183 SCN2A HSD11B2 PARP1 ALDH1A1 TACR1 ESR1 ALPP RARA EGLN1 BCL6 LYPLA2 IDE NR3C2 CNR1 ADORA3 ADORA2B OLR1 DGAT2 IDH2 GART MALT1 TRIM24 ATAD2 STK17B CHEK2 MGMT ACKR3 ELAVL1 BIRC3 SLC6A7 SPHK1 P2RY1 DBF4 SOAT2 PNPLA2 CASP8 RORA ALOX15 PIK3CD GNRHR TACR3 PRKD1 ATM CA4 TNK2 CDK2 CPT1A PLD1 SSTR5 MT-ND4 HTT CCR10 PIM1 RPS6KA2 TEK ADRA2B CYP1B1 F3 CMA1 APEX1 DPP4 IGF1R MAP3K11 CHRNA4 SLC16A1 PPARA BCL2L11 EPHB4 AURKB SDHC EPHX2 KDM4A PYGL PPARD PARP2 ADRA1A HDAC8 TSHR PTGDR JAK3 HCRTR2 BACE1 CTSS APLN CFB ACACB ALOX12 MGLL PDK1 NTSR1 CCNE1 RXFP1 AOC3 CYSLTR2 KCNA3 AVPR1B GSPT1 TUBB3 HSD17B1 ADRB2 LCK NDUFS2 PGR TBK1 ACP1 P2RY6 TRPM8 PRMT7 NUDT5 ESR2 FASN METAP2 PHOSPHO1 SLC13A5 STAT3 OPN4 FGFR4 THRB ADAMTS5 CCR3 ANPEP LRRK2 CCR8 MPI GRM3 FFAR1 PPP1CC TRPV1 RORC C5AR1 FGFR1 CASP3 OPRM1 CACNA1H SGK1 SOS1 SCN10A S1PR2 GRM4 ECE1 AURKC SLC6A2 VCP CDC7 PAK4 SPIN1 SSTR4 TNF CCR1 MDM2 NPEPPS STAT5B CDC25C ADAM10 TYMS QRFPR PDE4D CFTR GPR35 PADI4 OPRL1 NPC1 HRH3 CCKBR GPR119 UBE2N SHBG PTGES MCOLN3 KISS1R GRM5 CLK4 PTGS1 EIF2AK1 CA7 NR1H3 ELOVL6 PTGER4 BIRC2 SLC5A1 NMT1 MTNR1B SLC19A1 EEF1A2 PFKFB3 NPY1R ADA LYPLA1 MC3R ALK SIGMAR1 CECR2 MAP3K12 BMP1 PIK3CA MGAT2 PRKCZ NAMPT ADK PKM PCSK6 AGTR2 BCL2 HDAC1 KMT2A EP300 HIPK2 TYK2 EDNRB CXCR4 ERBB3 PPARG PRKCB PTGDR2 EIF2AK3 KCNK3 KCNN4 ABCB1 ADRB1 DYRK1B SLC6A3 BMX NOD1 NLRP3 GPR68 CHRM1 S1PR4 HRH1 CNR2 GSR ATR ITGAV PTGER1 KEAP1 BTK BCL2A1 NQO2 CHRM4 ROS1 P2RY10 SLC18A3 HSP90B1 ADORA1 EPHA4 MC4R MMP8 ACHE SLC1A2 CSF1R LNPEP HTR1F CYP3A4 CREBBP CASK KRAS KCNJ2 HRH2 CA12 PTGFR CYP26A1 EGFR BRD4 ABHD12 HPGD PRDM9 MEN1 CLK1 CTSC NSD2 CLK3 TOP1 MAP2K5 ATAD5 CACNA1G ERN1 DYRK1A GPER1 ITK PLK2 TRPC4 HTR2C SLC6A9 BRS3 OXTR LPAR1 KLF5 MLKL CCR5 SLC12A5 HSPA1A GAA WEE1 ABHD6 MTOR IDO1 SMYD2 EED ADRA1D NR5A1 PDE4B CHEK1 CES1 IMPDH2 TRPM1 IL2 PLK4 PPP2R5A HTR3A NUDT15 BLM FABP1 GPR39 BPTF MAP3K9 MRGPRX2 WDR5 CTSL TTK KDM4C ABCC1 TNFSF10 FOLR1 CTSK HTR1D CCR2 AR ADRA2C CDK7 APLNR DRD4 DHODH PRMT3 PTGER3 FAAH PAK1 MMP2 DAO RARB NPY5R MAPK8 MAPK10 PDE2A TERT TAAR1 MAP3K8 GAK FGF1 CDC42 NTSR2 PLK1 HDAC2 FBP1 CYP1A2 NR3C1 DAGLA TNKS FGFR3 CRHR1 LTA4H CSNK1E MELK MTTP CDK4 SLC46A1 JAK1 MAPT PDGFRA SYK PAFAH2 CHRM3 FKBP1A TNKS2 PRMT5 PTGIR TLR9 BUB1 SEC61A1 PRMT6 SMYD3
Column: MD-012-D1MD00138H-s001.xlsx-PROBES-target

Genes (771): GPR119 MAP2K5 BRPF3 SLC19A1 P2RY10 PTGS1 SMARCA4 SEC61A1 NUAK2 RXRG PLA2G7 AR GAA SHBG PLD2 CHRM1 BAZ2B BCL2 PSMB9 NR5A2 PRKCI TEK CDK8 ERBB3 DAO GRM4 MC3R CA2 MCHR1 PRKCB RIPK2 CCKBR GPR55 TYK2 ACVR1 FKBP1A CCR1 CASP8 MCHR2 SMN1 PDGFRA GPR39 CPT1A CYP1B1 DDR2 ALPL PFKFB3 TRPV1 ACTG2 DYRK1B PAK3 BDKRB1 CRBN TAF1 VDR USP1 PSMB8 IKBKE JAK1 MAPK7 TLR7 JAK3 BTK NCOR1 AGTR2 TACR3 METAP2 PAK6 DRD4 STK33 RORC TTK BRD2 CCR2 ESR2 P2RY14 ACHE KCNN4 PAK1 HDAC6 GLI1 SCD EPAS1 SMYD3 CACNA1G ITGAL PSMB2 NEK2 ALOX15 VCP SRPK2 GPER1 GRM7 CSNK2A2 NTRK1 MTTP RIPK1 TBK1 BRS3 PDK1 CYSLTR2 PSMB5 ADAMTS4 CASK SLC34A1 FOLR1 HTR4 SLC5A2 KCNJ11 LPAR1 SCN2A HTR5A DPP4 PAK4 PPP1CC PIR CSNK2A1 NQO2 MMP8 SLC6A4 KDM4D MGAT3 AKT1 HCRTR2 LTA4H MMP1 FYN GSK3A HSP90AB1 PTGDR CYP2C9 PADI1 SLC46A1 IDE RARA ABHD11 SLC6A1 CDC7 GSR AVPR1B TRPM8 SLC5A7 HTT DDR1 DHODH SOS1 EHMT2 LPAR3 ATAD2 CREBBP MIF GSTO1 KIF11 KDM4A TAF1L CLK2 RARG ULK2 BCL2A1 BAP1 FASN GRM1 CDC25B KAT6B KDM6B FFAR2 LYPLA2 BAZ2A WEE1 FPR1 PDE10A S1PR4 NUDT1 MLLT1 L3MBTL3 MAPK8 HPSE BMX PLK2 MAP3K8 MET CXCR4 CDK13 ABL1 PHOSPHO1 ADRA1D ERBB2 KDM6A SRPK1 TK1 XIAP LYN APLNR KLF5 ERN1 NT5E ATAD2B NR1I2 KCNJ1 RAF1 MAP2K2 F2 EPHA4 DBF4 MAPK11 GRIK1 MMP2 CBX7 ATM HDAC3 JAK2 ALDH1A1 EHMT1 WNT3A AURKC BRAF GRM8 RET HDAC10 P2RY1 NEDD8 CHRM4 MTNR1B ABHD12 PTGDR2 FGFR2 CYP11B2 TRPM1 REN YES1 HSD11B1 BRD3 PLD1 NR3C2 ADAMTS5 ITK PTPN1 SLC6A9 TUBB3 DNMT1 CA4 SLC6A2 ADRB2 MAPK14 PAK2 ENPP2 MERTK NOS2 MKNK2 MAP2K1 BACE1 HSP90B1 PRMT1 EGLN1 OPRL1 PDPK1 PARP6 GSPT1 MAPT CCR8 RBBP9 BLM IDH2 PDE5A CDK2 CMA1 SLC6A3 BCR ALOX5AP CLK4 EIF2AK1 PGK1 PTK2B LIMK1 PAFAH2 SOAT2 FPR2 SNCA ELAVL1 IDH1 CA9 MAP3K12 ADAM10 HTR1A SLC29A1 CCR3 CDH1 ALOX12 MAP3K9 MPI MAPK9 IDO1 SIK1 KDM4E KDM5B KISS1R PIK3CD PRKAA1 FFAR1 AKT2 CYSLTR1 PYGL PPM1D PTGFR CYP1A2 ADORA2B TOP1 ALK DGAT1 CDK6 SYK PARG PADI4 CDK9 ALPP KIT MC4R PTGER4 FDPS SLC6A7 SLC16A1 PTPN5 DAGLA EDNRB AAK1 DAGLB MC5R EED BRD1 P4HB ACKR3 KCNJ2 PLK1 KAT6A LNPEP HCK PARP1 CHRM5 PADI2 ITGAV PTK2 CLK1 CRHR1 GPBAR1 ROS1 GSTM2 APLN ADRA1A NR1H2 RPS6KA3 PRMT7 AKR1B10 BIRC2 NTRK2 UBA2 NCOR2 ADORA3 MAP3K14 GPR52 DRD3 KEAP1 P2RX4 SLC1A2 PDE2A AOC3 C5AR1 BDKRB2 GALK1 KDM1A MAP4K2 NPY4R SIK2 PNPLA2 NSD2 NPC1 CARM1 NR1H4 TERT HDAC5 TACR2 CDK10 INSR FGF1 UBE2N NMT1 RXRA CTSS GHSR MCL1 PTBP1 NR0B2 ELOVL6 GPR68 KMT5C PTK6 SRC TRPA1 IRAK4 EDNRA SCN10A RORA HRH2 FGFR1 ULK1 LHCGR PPARD BUB1 GABRA5 PGR EEF1A2 CSF1R ADORA1 STAT3 SCN9A TYMS PDE9A ADRA1B HRAS DYRK2 ROCK2 HTR2C GPR183 PRMT3 KCNK9 ADAM17 AKR1C3 NUAK1 ADRA2B ATIC GRK2 HDAC8 ALPI HRH3 IGF1R MGAT2 CDK1 OPN4 SLC12A5 ROCK1 BCL2L1 ABCG2 ATR RPS6KA6 BMP2K PRKD1 ABCB1 GRIK5 MAPK3 SDHC CFB CDK19 PTGS2 ACACB RXFP1 IL2 CGAS DOT1L STK17B ELANE HRH1 NFE2L2 PRMT8 PAK5 CAMKK1 PRKCZ CDC42 BPTF SLC13A5 LCK ANPEP BCAT1 MGLL HTR1D BIRC3 LTB4R SMYD2 NUDT5 ADA NR3C1 FAS PIK3CB S1PR2 F2RL3 BCAT2 MT-ND4 EML4 DYRK1A SLC2A1 INSRR MAP3K11 SSTR4 EP300 FKBP5 FGFR3 SIK3 TGFBR1 PADI3 STS OXTR NPEPPS HPGD PREP CYP1A1 TNF ABHD6 CSNK1E CNR1 HIPK2 CBX4 TSHR SSTR3 NMT2 S1PR1 CLK3 NTSR2 KMT2A CTSC GBA1 MAPK1 SMO TRPC4 S1PR3 HTR2A SRD5A1 F3 CHUK TNKS PPP2R5A CYP2D6 GPR35 HDAC2 CHRM3 CCNE1 PDE4B NPY2R DRD2 BRD4 NOX1 AVPR2 NAE1 MELK PARP2 ACVR1B BMP1 ATAD5 HTR7 GPX4 CA12 MAOA TLR4 CFTR CHRNA4 TAAR1 NSD3 KDM3A PPME1 ALOX5 MEN1 TNK2 PPARA SIGMAR1 PTGIR KDR HSD11B2 GPR142 OPRK1 CTSK MAOB PTGER3 AOC1 UBA1 ECE1 CCR10 SSTR2 PIK3CA MTNR1A CASP1 NPSR1 MAPK10 HTR1F PLK3 BCL6 FGFR4 GRIN2B MCOLN3 HSP90AA1 PTGER1 FABP1 APP ST14 IMPDH1 MMP13 NOD1 AURKA NTRK3 ADRA2C MGMT KDM4C ABCC8 DUSP3 IMPDH2 NPY1R F2R NR1H3 CYP3A4 WDR5 KCNA3 SETD7 LYPLA1 BRD9 PRKCE GCGR SSTR5 MMP12 MTOR LRRK2 SPIN1 DHFR PRMT6 PHKA2 MAPKAPK2 APEX1 PBRM1 BCL2L11 CES1 UBA3 CTSV PLK4 MALT1 EZH2 MRGPRX1 ADRA2A PIM2 SRD5A2 PKM SGK1 SLC18A3 MC1R PPARG TNKS2 ABCC1 TACR1 FBP1 TRPC5 TLR9 P2RX3 SLC5A4 WDR48 KCNK3 MST1R RARB MLLT3 NUDT15 SMG1 KCNQ2 FAAH CYP26A1 P2RY12 EPHX2 BRD7 ADRB1 GART CDC25C TNFSF10 AVPR1A P2RY6 TIE1 HMGCR SPHK1 KCNQ1 QRFPR CAMKK2 EPHB4 OLR1 PRDM9 CECR2 AXIN2 FNTB CNR2 C3AR1 MAP3K10 EIF4A1 FFAR4 EZH1 SCARB1 PRMT5 RELA NPY5R HSD17B1 ITGB3 BRDT PIM1 ADK AXIN1 RPS6KA1 GNRHR LIMK2 NR5A1 CDK12 SMARCA2 CHEK2 SSTR1 OPRM1 VHL KRAS KHK NAMPT CTSL GRM3 IKBKB ADORA2A CACNA1H PDE4D PCSK6 CAPN1 MRGPRX2 ITGB5 CX3CR1 PIM3 EIF2AK3 KAT2B FLT3 HTR3A AURKB THRB DGAT2 BMP4 GSK3B SLC5A1 MLKL CASP3 PTGES GRM5 NLRP3 HSPA1A CTSD HHAT GAK ACP1 SAE1 CCKAR CYP19A1 NTSR1 CCR5 OPRD1 KMT5B SLC9A1 NPBWR1 CA7 SLC14A1 EGFR PDGFRB MAP3K7 CDK7 CDK4 KAT2A BRPF1 MDM2 CHEK1 PTGER2 STAT5B RPS6KA2 PIK3C3 PIK3CG PDE4A TRIM24 ESR1 HSD17B2 XDH NDUFS2 HDAC1
Column: MD-012-D1MD00138H-s001.xlsx-PROBES_TARGETS-gene_name; MD-012-D1MD00138H-s001.xlsx-TARGETS-gene_name

Paper: PMC8372204
